Paper: PMC11629966
Source: Rummagene, which extracts columns of genes from supplementary tables. Genes are given as human symbols even where the study used another organism, and not in the table's order.

Column: btae696_supplementary_data.docx-16-Transcription_Factor
Genes (10): ESR1, CTCF, SMC1A, BATF3, NFIA, DPF1, MED1, TBXT, ZMYM3, SP140

Column: btae696_supplementary_data.docx-16-Transcription_Factor_1
Genes (10): YY1, EGR3, E2F1, MYC, FOXA1, MAX, THAP11, TFAP2C, HIF1A, TCF7L1

Column: btae696_supplementary_data.docx-16-Transcription_Factor_2
Genes (10): KDM5B, CNOT3, WDR5, SP1, TFAP2A, BRD4, SPI1, AR, NR2F2, ERG

Column: btae696_supplementary_data.docx-18-IFI6
Genes (21): EEF1A1, COX7A2, FCER1G, NPM1, RPS18, TBC1D1, RPS7, PTMA, RPL37A, MARCKSL1, TMA7, RPL29, ANXA5, GOLGA4, RPL5, EPCAM, NICOL1, RPL15, RPL32, SAT1, S100A6

Column: btae696_supplementary_data.docx-18-RPL39
Genes (21): PPIB, LYZ, MTDH, RPS20, SPCS2, SSR4, GAPDH, COX6C, RPL10, FDX1, POLR2L, SAP18, RPL30, RPL8, RPL7, MGP, RPS25, TAOK3, IFITM3, LDHB, RPLP0

Column: btae696_supplementary_data.docx-18-RPS15A
Genes (21): KRT19, CYBB, KRT7, RPL38, HLA-DQB1, RPL23, PRDX2, GNAS, FXYD3, RUNX3, RPL27, ACTG1, RGCC, PRKAR1A, C19orf53, COTL1, APP, RUNX1, PTTG1, TUBB, RPS11

Column: btae696_supplementary_data.docx-18-LMNA
Genes (20): EGR1, DEK, ANAPC11, MRPL17, EIF3H, ACTN4, RNASEH2C, TM4SF1, MRPL51, RANBP1, PLAAT3, SH3BGRL, PSMB3, ENY2, CAPZA1, P4HB, RHOC, SRP9, ZCRB1, COA3

Column: btae696_supplementary_data.docx-18-FCGR2B
Genes (21): RPL22L1, ANP32B, SEC61B, TMEM123, DDAH2, SERPINB6, CHRAC1, GPAT4, RBIS, GLUD1, H2AZ2, CD83, EEF1D, SDCBP, TAF1D, FAM53C, PPP1R14B, YWHAZ, PPP1CB, MOB1A, AP2M1

Column: btae696_supplementary_data.docx-18-WNK1
Genes (21): MRPL57, TPBG, MARCHF1, MX2, SCIMP, USP22, COPA, DDT, NDUFB7, SERPINB9, RB1, ZNF331, RASGEF1B, GNA15, TOP2B, MAP4, EIF3E, KLHL24, TMF1, TRAF3IP3, ITPR2

Column: btae696_supplementary_data.docx-18-TRIM38
Genes (21): MTSS1, LMNB1, TRAF3, NCF4, MYLIP, STAT3, ATM, SLFN12L, FLNA, IKZF1, MAPRE2, CD300A, KDM6A, MAML2, ELMO1, ABI3, IL16, ITGB7, BTK, RAP1A, SLC3A2

Column: btae696_supplementary_data.docx-18-FOSL2
Genes (21): ATP6V1H, GLIPR2, R3HCC1, CMTM6, NOA1, PPP3CA, PDLIM2, SLC25A38, OCIAD2, VPS51, BAK1, CD47, SRSF8, COMMD8, GLB1, SERINC5, PPP4R2, CMTM7, CHIC2, GLS, ARHGEF6

Column: btae696_supplementary_data.docx-18-DDX6
Genes (21): NSD1, PRKCA, ACADS, MAP2K1, RAB8A, ZMYM2, GAPVD1, UBE2E3, C21orf91, NKAP, PCGF5, GPR137B, DNAJB11, PARVB, GNL1, SLC38A10, TXNDC11, CAMK1D, NDE1, METTL9, LEMD3
